Paper: PMC6749776
Source: Rummagene, which extracts columns of genes from supplementary tables. Genes are given as human symbols even where the study used another organism, and not in the table's order.

Column: 13104_2019_Article_4625.nxml--Protein
Caption: COBLL**1**  ELISAs inter-assay CV, dilution and detection rates for COBLL1 (Cordon-Bleu Protein-Like 1), CSH1 (Chorionic Somatomammotropin Hormone 1), HSD3B1 (Hydroxy-Delta-5-Steroid Dehydrogenase), EGFL6 (Epidermal Growth Factor-Like Protein 6), XAGE3 (X Antigen Family Member 3), S100P (Calcium Binding Protein P), PAPPA-1 (Pappalysin-1), ERBB2 (Receptor tyrosine kinase 2)COBLL1sCSH1HSD3B1EGFL6XAGE3S100PPAPPA-1ERBB2
Genes (6): COBLL1, EGFL6, HSD3B1, XAGE3, S100P, ERBB2
